Paper: PMC7610386
Gene lists read by software from the paper's tables and supplementary files (Rummagene). Names were converted to human gene symbols, whatever the organism studied; row order is not kept.

Column: EMS118040.pdf-0-Locus
Genes (12): ADAMTS4, APH1B, BIN1, ECHDC3, INPP5D, NCK2, PILRA, PLCG2, SORL1, SPRED2, TSPAN14, TSPOAP1

Column: EMS118040.pdf-1-Locus
Genes (5): ABCA7, ACE, ADAMTS1, CASS4, CD33

Column: EMS118040-supplement-Supplementary_Tables_1_14.xlsx-1-AD_loci-Locus_name; EMS118040-supplement-Supplementary_Tables_1_14.xlsx-13-gene_evidence_rankings-locus
Caption: significance (P < 5 x 10-7) near IKZF1, TSPOAP1, and TMEM163 (Fig. 1 and **Supplementary Table 1**)
Genes (34): ABCA7, ACE, ADAM10, ADAMTS4, APH1B, APOE, BIN1, CASS4, CCDC6, CD2AP, CD33, CLNK, CR1, ECHDC3, EPHA1, FERMT2, IKZF1, INPP5D, MS4A4A, NCK2, PICALM, PILRA, PLCG2, SCIMP, SLC24A4, SORL1, SPI1, SPPL2A, SPRED2, TMEM163, TREM2, TSPAN14, TSPOAP1, VKORC1

Column: EMS118040-supplement-Supplementary_Tables_1_14.xlsx-1-AD_loci-Nearest_gene
Caption: significance (P < 5 x 10-7) near IKZF1, TSPOAP1, and TMEM163 (Fig. 1 and **Supplementary Table 1**)
Genes (37): ABCA7, ACE, ADAM10, ADAMTS1, ADAMTS4, APH1B, APOE, BIN1, CASS4, CCDC6, CD2AP, CD33, CLNK, CLU, CR1, ECHDC3, EPHA1, FERMT2, HLA-DRB1, INPP5D, KAT8, MS4A6E, NCK2, PICALM, PILRA, PLCG2, SCIMP, SLC24A4, SORL1, SPI1, SPMIP7, SPPL2A, SPRED2, TMEM163, TSPAN14, TSPOAP1, UNC5CL

Column: EMS118040-supplement-Supplementary_Tables_1_14.xlsx-3-Replication-Unnamed_5
Caption: significance (P < 5 x 10-7) near IKZF1, TSPOAP1, and TMEM163 (Fig. 1 and **Supplementary Table 1**)
Genes (37): ABCA7, ACE, ADAM10, ADAMTS4, APH1B, APOE, BIN1, CASS4, CCDC6, CD2AP, CD33, CLNK, CR1, ECHDC3, EPHA1, FERMT2, GRN, IKZF1, INPP5D, MS4A4A, NCK2, PICALM, PILRA, PLCG2, SCIMP, SHARPIN, SIGLEC11, SLC24A4, SORL1, SPI1, SPPL2A, SPRED2, TMEM163, TREM2, TSPAN14, TSPOAP1, VKORC1

Column: EMS118040-supplement-Supplementary_Tables_1_14.xlsx-5-QTL_coloc_summary-Locus_name; EMS118040-supplement-Supplementary_Tables_1_14.xlsx-6-QTL_colocalisations-locus_name
Caption: significance (P < 5 x 10-7) near IKZF1, TSPOAP1, and TMEM163 (Fig. 1 and **Supplementary Table 1**)
Genes (32): ABCA7, ACE, ADAM10, ADAMTS4, APH1B, BIN1, CASS4, CCDC6, CD2AP, CD33, CLNK, CR1, ECHDC3, EPHA1, FERMT2, IKZF1, INPP5D, MS4A4A, NCK2, PICALM, PILRA, PLCG2, SCIMP, SLC24A4, SORL1, SPI1, SPPL2A, SPRED2, TMEM163, TREM2, TSPAN14, VKORC1

Column: EMS118040-supplement-Supplementary_Tables_1_14.xlsx-6-QTL_colocalisations-ensembl_id
Caption: significance (P < 5 x 10-7) near IKZF1, TSPOAP1, and TMEM163 (Fig. 1 and **Supplementary Table 1**)
Genes (657): ABCA7, ACE, ACHE, ACMSD, ACP2, ACP4, ACTR2, ADAM10, ADAMTS1, ADAMTS4, ADAMTS5, ADAMTSL5, ADGRF4, ADRA1A, AGBL2, AGER, AGFG2, AGPAT1, AHSP, ALDH1A2, ALOX15, AMBRA1, ANK3, ANXA11, AP4E1, AP4M1, APC2, APH1B, APOA2, APOBEC2, APP, AQP9, ARFGAP2, ARHGAP1, ARHGAP30, ARHGAP45, ARID3A, ARMC5, ARRB2, ATF6, ATF6B, ATG16L1, ATMIN, ATP5F1D, ATP5PF, ATP8B4, ATXN3, AURKA, AZGP1, AZU1, B3GALT4, B4GALT3, BCKDK, BCL7C, BCO1, BIN1, BMP7, BRD2, BSG, BTBD7, BTNL2, C17orf107, C17orf114, C19orf25, C19orf84, C1QBP, C1QTNF4, C2, C4A, C4B, C4BPA, C4BPB, CA12, CAMTA2, CASP2, CASS4, CBARP, CBLIF, CBLN4, CCDC25, CCDC47, CCDC6, CCDC81, CCDC83, CCDC86, CCDC89, CCNB2, CCNT2, CD244, CD2AP, CD33, CD34, CD46, CD48, CD55, CD79B, CDC123, CDC34, CEACAM18, CELF1, CELF2, CENPN, CEP68, CFAP119, CFAP126, CFD, CHGA, CHRNA2, CHRNE, CIAO2A, CIMAP1D, CIRBP, CKAP5, CLCN1, CLDND2, CLEC11A, CLIC1, CLNK, CLU, CMC2, CMIP, CNN2, CNPY4, COL11A2, COPS6, COX6A2, CPSF2, CR1, CR1L, CR2, CREBZF, CSH2, CSTF1, CSTPP1, CTAGE15, CTAGE6, CTF1, CTU1, CUEDC1, CUTA, CXCL16, CYB561, CYP19A1, CYP21A2, CYP27C1, CYP3A43, CYP3A5, CYYR1, DAZAP1, DCAF7, DDAH2, DDB2, DDC, DDHD1, DDX42, DEDD, DERL2, DGKD, DHTKD1, DHX33, DLG2, DXO, DYDC2, DYNLL2, ECHDC3, ECRG4, EED, EFHD1, EFNA2, EGFL8, ELANE, ELP3, EMC10, ENO3, EPHA1, EPHB4, EPHB6, EPHX2, EPO, EPX, ERCC3, ERO1A, ESCO2, ETFB, F11R, FAM131B, FAM174C, FAM180B, FAM209A, FAM209B, FAM81A, FBLN5, FBRS, FBXL19, FBXL22, FBXO24, FCAMR, FCER1G, FCGR2A, FCGR2B, FCGR3A, FCGR3B, FCRLB, FERMT2, FGF22, FHL2, FIGNL1, FKBPL, FNBP4, FOXP4, FPR2, FSTL3, FTSJ3, FUS, GABPA, GABPB1, GAL3ST4, GAMT, GAN, GCNT7, GH2, GIGYF1, GIGYF2, GJC3, GLDN, GLTPD2, GNB2, GNPNAT1, GOLGA5, GP1BA, GPANK1, GPC2, GPR137C, GPR17, GPR32, GPR45, GPSM3, GPX4, GRB10, GRIK4, GRIN3B, GSTK1, GYPC, GZMM, HARBI1, HAS1, HCN2, HDC, HERC1, HIKESHI, HLA-DMA, HLA-DMB, HLA-DOA, HLA-DOB, HLA-DPA1, HLA-DPB1, HLA-DQA1, HLA-DQA2, HLA-DQB1, HLA-DQB2, HLA-DRA, HLA-DRB1, HLA-DRB5, HS3ST1, HSD17B2, HSD17B8, HSD3B7, HSF5, HSPA6, IGBP1C, IGLON5, IKZF1, INCA1, INPP5D, ITGAD, ITGAM, ITGAX, ITLN1, ITLN2, ITPK1, IWS1, JAM2, KAT8, KBTBD4, KCNC3, KCNH6, KCNJ13, KEL, KIF1C, KISS1R, KLHDC9, KLK1, KLK10, KLK11, KLK12, KLK13, KLK14, KLK15, KLK2, KLK3, KLK4, KLK5, KLK6, KLK7, KLK8, LACTB, LAMTOR4, LDHAL6B, LGMN, LIMD2, LIMS2, LIPC, LOC728392, LRCH4, LRFN2, LRP4, LY9, MADCAM1, MADD, MAP3K19, MAP3K2, MAP3K3, MAT1A, MBLAC1, MCM7, ME3, MED11, MED16, MEPCE, MEX3D, MGAT5, MIMS2, MINDY2, MINK1, MIS12, MISP, MKS1, MOSPD3, MPHOSPH6, MPO, MPZ, MRLN, MRPL16, MRPL39, MRPS23, MS4A1, MS4A12, MS4A14, MS4A15, MS4A2, MS4A3, MS4A4A, MS4A4E, MS4A5, MS4A6A, MS4A6E, MS4A7, MS4A8, MSH5, MTCH2, MTMR4, MUC12, MYBPC3, MYO1E, MYO7B, NCK2, NCR2, NDUFB1, NDUFS2, NDUFS3, NDUFS7, NECTIN4, NELFE, NEU1, NEU2, NFYA, NGEF, NID2, NIT1, NKG7, NLRP1, NOTCH4, NR1H3, NR1I3, NUDT5, NUGGC, NUP160, NUP88, NYAP1, OARD1, ONECUT3, OOSP2, OPN5, OR10V1, OR2AE1, OR4D1, OR4D2, OSBP, PACSIN3, PALM, PBK, PBX2, PCOLCE, PCP4L1, PCSK4, PFKFB2, PFN1, PGC, PHKG2, PHYHIPL, PICALM, PILRA, PILRB, PIP, PKD1L2, PLAC9, PLCG2, PLD2, PLK5, PLPP2, PLPPR3, PLXNA2, POLR2E, POLR2M, POLRMT, POP7, PPM1E, PPOX, PPP2R1A, PPT2, PROC, PROSER2, PRR14, PRRT1, PRSS23, PRSS36, PRSS53, PRSS57, PRSS8, PRTN3, PRXL2A, PSMB6, PSMB8, PSMB9, PSMC3, PSMC5, PSMC6, PTBP1, PTCHD4, PTGDR2, PTK2B, PTPMT1, PTPRJ, PVRIG, PWWP3A, PYCARD, PYDC1, R3HDM1, R3HDM4, RAB1A, RAB3GAP1, RAB8B, RABEP1, RAD51C, RAPSN, REEP6, RIN3, RING1, RNF111, RNF126, RNF167, RNF40, RNF43, RNF5, RPAIN, RPS15, RPS27L, RTF2, RUSF1, RXRB, SAG, SAP25, SBNO2, SC5D, SCAMP4, SCARA3, SCARA5, SCIMP, SDHC, SDR42E1, SEC61A2, SEPTIN4, SERTAD2, SETD1A, SH2D4B, SHANK1, SIGLEC10, SIGLEC12, SIGLEC14, SIGLEC6, SIGLEC7, SIGLEC8, SIGLEC9, SIGLECL1, SKA2, SLAMF6, SLAMF7, SLC12A9, SLC16A9, SLC1A4, SLC24A4, SLC25A11, SLC27A2, SLC39A13, SLC44A4, SLC52A1, SLC5A2, SLTM, SMARCD2, SMIM47, SNORC, SOFU1, SORL1, SPACA6, SPACDR, SPAG7, SPDYE3, SPI1, SPMIP7, SPPL2A, SPRED2, SRRT, SRSF1, STAG3, STK11, STMN4, STRADA, STX1B, STX3, STX4, STYX, SUPT4H1, SYTL2, TACO1, TAF6, TANC2, TAP1, TAP2, TAS2R41, TAS2R60, TBCEL, TCAF1, TCAF2, TCN1, TECTA, TEX14, TEX51, TFAP2C, TFEB, TFR2, TGFB1I1, TGFBRAP1, TIGD1, TIPE3, TLN2, TMEM126A, TMEM126B, TMEM139, TMEM163, TMEM254, TMEM259, TMEM265, TNFRSF21, TNXB, TOMM40L, TPM1, TRAPPC14, TREM1, TREM2, TREML1, TREML2, TREML4, TRIM35, TRIM37, TRIM4, TRIM72, TRIP11, TRIP6, TRPM7, TRPV5, TRPV6, TSBP1, TSC22D4, TSLIG2, TSPAN14, TSPO2, TSPOAP1, TSTD1, TXNDC16, UFC1, UFSP1, UGT1A1, UNC5CL, UPF2, UQCR11, USF1, USP21, USP3, USP40, USP50, USP6, USP6NL, USP8, UXS1, VARS1, VEZF1, VGF, VKORC1, VMO1, VSIG10L, VWC2, WDR18, WDR33, WDR46, WHR1, WSCD1, YOD1, ZAN, ZBTB12, ZCWPW1, ZFP3, ZKSCAN1, ZMYND15, ZNF175, ZNF232, ZNF3, ZNF394, ZNF408, ZNF577, ZNF594, ZNF629, ZNF646, ZNF649, ZNF655, ZNF668, ZNF688, ZNF689, ZNF764, ZNF768, ZNF771, ZNF785, ZNF843, ZP1, ZPBP, ZSCAN21, ZSCAN25, ZYX

Column: EMS118040-supplement-Supplementary_Tables_1_14.xlsx-8-SNP_Fine-mapping-locus_name
Caption: significance (P < 5 x 10-7) near IKZF1, TSPOAP1, and TMEM163 (Fig. 1 and **Supplementary Table 1**)
Genes (33): ABCA7, ACE, ADAM10, ADAMTS4, APH1B, BIN1, CASS4, CCDC6, CD2AP, CD33, CLNK, CR1, ECHDC3, EPHA1, FERMT2, IKZF1, INPP5D, MS4A4A, NCK2, PICALM, PILRA, PLCG2, SCIMP, SLC24A4, SORL1, SPI1, SPPL2A, SPRED2, TMEM163, TREM2, TSPAN14, TSPOAP1, VKORC1

Column: EMS118040-supplement-Supplementary_Tables_1_14.xlsx-8-SNP_Fine-mapping-SYMBOL
Caption: significance (P < 5 x 10-7) near IKZF1, TSPOAP1, and TMEM163 (Fig. 1 and **Supplementary Table 1**)
Genes (141): ABCA7, ACE, ACMSD, ACP2, ADAM10, ADAMTS4, ALDH1A2, ANK3, APH1B, APP, AQP9, ARHGAP30, B4GALT3, BCKDK, BCL7C, BIN1, C17orf107, CA12, CAMTA2, CASP2, CASS4, CCDC6, CCNT2, CD2AP, CD33, CD46, CHRNA2, CHRNE, CLU, CNN2, CR1, CYB561, CYP27C1, DDB2, DEDD, DYDC1, DYDC2, EPHA1, ERCC3, FBXL19, FCER1G, FERMT2, FHL2, GNPNAT1, GSTK1, HLA-DQA1, HLA-DQB1, HLA-DRB1, IKZF1, INPP5D, IWS1, KAT8, KIF1C, KLHDC9, LIPC, LRFN2, MADD, MAP3K19, MAP3K2, MAT1A, MINDY2, MINK1, MS4A4A, MS4A4E, MS4A6A, MS4A6E, MYBPC3, MYO1E, NCK2, NDUFS2, NFYA, NIT1, NR1H3, NUP88, NYAP1, OARD1, OR10AC1, PFDN2, PICALM, PILRA, PLCG2, PPOX, PROC, PRSS36, PRSS53, PRSS8, PSMC3, PSMC6, PTK2B, RAB8B, RABEP1, RAPSN, RIN3, RNF111, RNF43, RPS27L, RTF2, SCIMP, SEPTIN4, SETD1A, SLC24A4, SLC39A13, SLC52A1, SLTM, SORL1, SPI1, SPPL2A, SPRED2, STAG3, STX1B, STX4, STYX, SUPT4H1, TANC2, TAS2R39, TEX14, TMEM163, TREM1, TREM2, TREML2, TREML4, TRIM4, TRPM7, TSC22D4, TSPAN14, TSPOAP1, UFC1, UNC5CL, USP21, USP50, USP6, USP6NL, USP8, VKORC1, ZCWPW1, ZFP3, ZNF232, ZNF594, ZNF646, ZNF668, ZYX

Column: EMS118040-supplement-Supplementary_Tables_1_14.xlsx-8-SNP_Fine-mapping-Gene
Caption: significance (P < 5 x 10-7) near IKZF1, TSPOAP1, and TMEM163 (Fig. 1 and **Supplementary Table 1**)
Genes (140): ABCA7, ACE, ACMSD, ACP2, ADAM10, ADAMTS4, ALDH1A2, ANK3, APH1B, APP, AQP9, ARHGAP30, ARHGAP45, B4GALT3, BCKDK, BCL7C, BIN1, C17orf107, CA12, CAMTA2, CASP2, CASS4, CCDC6, CCNT2, CD2AP, CD33, CD46, CHRNA2, CHRNE, CLU, CNN2, CR1, CYB561, CYP27C1, DDB2, DEDD, DYDC1, DYDC2, EPHA1, ERCC3, FBXL19, FCER1G, FERMT2, FHL2, GNPNAT1, GSTK1, HLA-DQA1, HLA-DQB1, IKZF1, INPP5D, IWS1, KAT8, KIF1C, KLHDC9, LIPC, LRFN2, MADD, MAP3K19, MAP3K2, MAT1A, MINDY2, MINK1, MS4A4A, MS4A4E, MS4A6A, MS4A6E, MYBPC3, MYO1E, NCK2, NDUFS2, NFYA, NIT1, NR1H3, NUP88, NYAP1, OARD1, PFDN2, PICALM, PILRA, PLCG2, PPOX, PROC, PRSS36, PRSS53, PRSS8, PSMC3, PSMC6, PTK2B, RAB8B, RABEP1, RAPSN, RIN3, RNF111, RNF43, RPS27L, RTF2, SCIMP, SEPTIN4, SETD1A, SLC24A4, SLC39A13, SLC52A1, SLTM, SORL1, SPI1, SPPL2A, SPRED2, STAG3, STX1B, STX4, STYX, SUPT4H1, TANC2, TAS2R39, TEX14, TMEM163, TREM1, TREM2, TREML2, TREML4, TRIM4, TRPM7, TSC22D4, TSPAN14, TSPOAP1, UFC1, UNC5CL, USP21, USP50, USP6, USP6NL, USP8, VKORC1, ZCWPW1, ZFP3, ZNF232, ZNF594, ZNF646, ZNF668, ZYX

Column: EMS118040-supplement-Supplementary_Tables_1_14.xlsx-9-Network_seed_genes-locus
Caption: significance (P < 5 x 10-7) near IKZF1, TSPOAP1, and TMEM163 (Fig. 1 and **Supplementary Table 1**)
Genes (38): ABCA7, ABI3, ACE, ADAM10, ADAMTS4, APH1B, APOE, BIN1, CASS4, CCDC6, CD2AP, CD33, CLNK, CR1, ECHDC3, EPHA1, FERMT2, IKZF1, INPP5D, MAPT, MS4A4A, NCK2, PICALM, PILRA, PLCG2, PSEN1, PSEN2, SCIMP, SLC24A4, SORL1, SPI1, SPPL2A, SPRED2, TMEM163, TREM2, TSPAN14, TSPOAP1, VKORC1

Column: EMS118040-supplement-Supplementary_Tables_1_14.xlsx-9-Network_seed_genes-gene_id; EMS118040-supplement-Supplementary_Tables_1_14.xlsx-9-Network_seed_genes-symbol
Caption: significance (P < 5 x 10-7) near IKZF1, TSPOAP1, and TMEM163 (Fig. 1 and **Supplementary Table 1**)
Genes (32): ABCA7, ABI3, ACE, ADAM10, APH1B, APOE, APP, BIN1, CASS4, CCDC6, CD2AP, CD33, CLU, CR1, EPHA1, INPP5D, MAPT, NCK2, PICALM, PILRA, PLCG2, PSEN1, PSEN2, PTK2B, RIN3, SORL1, SPI1, SPPL2A, SPRED2, TREM2, TSPAN14, TSPOAP1

Column: EMS118040-supplement-Supplementary_Tables_1_14.xlsx-13-gene_evidence_rankings-geneID
Caption: significance (P < 5 x 10-7) near IKZF1, TSPOAP1, and TMEM163 (Fig. 1 and **Supplementary Table 1**)
Genes (615): ABCA7, ACE, ACMSD, ACP2, ACP4, ACTL6B, ACTR2, ADAM10, ADAMTS1, ADAMTS4, ADAMTS5, ADAMTSL5, ADGRF4, ADRA1A, AGBL2, AGER, AGFG2, AGPAT1, AHSP, ALDH1A2, ANK3, ANXA11, AP4E1, AP4M1, APC2, APH1B, APOA2, APOBEC2, APOC1, APOC2, APOC4, APOE, APP, AQP9, ARFGAP2, ARHGAP30, ARHGAP45, ARID3A, ARMC5, ATF6B, ATG16L1, ATP5F1D, ATP5PF, ATXN3, AURKA, AZGP1, AZU1, B4GALT3, BCAM, BCKDK, BCL3, BCL7C, BCO1, BIN1, BLOC1S3, BRD2, BSG, BTNL2, C17orf107, C17orf114, C19orf25, C19orf84, C1QBP, C1QTNF4, C4BPA, C4BPB, CA12, CAMTA2, CASP2, CASS4, CBARP, CBLC, CBLIF, CBLN4, CCDC25, CCDC47, CCDC6, CCDC81, CCDC83, CCDC89, CCNB2, CCNT2, CD244, CD2AP, CD33, CD34, CD46, CD48, CD55, CD79B, CEACAM16, CEACAM18, CEACAM19, CEACAM20, CELF1, CELF2, CEP68, CFAP119, CFAP126, CFD, CHGA, CHRNA2, CHRNE, CIRBP, CKM, CLASRP, CLCN1, CLDND2, CLEC11A, CLNK, CLPTM1, CLU, CMIP, CNN2, CNPY4, COPS6, COX6A2, CPSF2, CR1, CR1L, CR2, CREBZF, CSH1, CSH2, CSHL1, CSTF1, CSTPP1, CTAGE15, CTAGE6, CTF1, CTU1, CUEDC1, CXCL16, CYB561, CYP27C1, CYYR1, DAZAP1, DCAF7, DDB2, DDC, DDHD1, DDX42, DEDD, DERL2, DGKD, DHTKD1, DHX33, DYDC1, DYDC2, DYNLL2, ECHDC3, ECRG4, EED, EFHD1, EFNA2, EGFL8, ELANE, ELP3, ENO3, EPHA1, EPHB4, EPHX2, EPO, EPX, ERCC1, ERCC2, ERCC3, ERO1A, ESCO2, ETFB, EXOC3L2, F11R, FAM131B, FAM174C, FAM180B, FAM209A, FAM209B, FBRS, FBXL19, FBXL22, FBXO24, FCER1G, FCGR2A, FCGR2B, FCGR3A, FCGR3B, FERMT2, FGF22, FHL2, FIGNL1, FKBPL, FNBP4, FOSB, FOXP4, FSTL3, FTSJ3, FUS, GABPA, GABPB1, GAL3ST4, GAMT, GAN, GCNT7, GEMIN7, GH1, GH2, GIGYF1, GIGYF2, GJC3, GLTPD2, GNB2, GNPNAT1, GOLGA5, GP1BA, GPC2, GPR137C, GPR32, GPSM3, GPX4, GRB10, GRIN3B, GSTK1, GYPC, HAS1, HCN2, HDC, HERC1, HIKESHI, HLA-DMA, HLA-DMB, HLA-DOA, HLA-DOB, HLA-DPA1, HLA-DPB1, HLA-DQA1, HLA-DQA2, HLA-DQB1, HLA-DQB2, HLA-DRA, HLA-DRB1, HLA-DRB5, HS3ST1, HSD17B2, HSD3B7, HSF5, HSPA6, IGBP1C, IGLON5, IGSF23, IKZF1, INCA1, INPP5D, ITGAD, ITGAM, ITGAX, ITLN1, ITLN2, ITPK1, IWS1, JAM2, KAT8, KBTBD4, KCNH6, KCNJ13, KEL, KIF1C, KISS1R, KLC3, KLHDC9, KLK1, KLK10, KLK11, KLK12, KLK13, KLK14, KLK15, KLK2, KLK3, KLK4, KLK5, KLK6, KLK7, KLK8, KLK9, LACTB, LAMTOR4, LDHAL6B, LGMN, LIM2, LIMD2, LIPC, LPO, LRCH4, LRFN2, LRP4, LY9, MADD, MAP3K19, MAP3K2, MAP3K3, MARK4, MAT1A, MBLAC1, MC3R, MCM7, MDFI, ME3, MED11, MED16, MEPCE, MEX3D, MGAT5, MIDN, MIMS2, MINDY2, MINK1, MIS12, MISP, MKS1, MOSPD3, MPHOSPH6, MPO, MPZ, MRLN, MRPS23, MS4A1, MS4A10, MS4A12, MS4A13, MS4A14, MS4A15, MS4A18, MS4A2, MS4A3, MS4A4A, MS4A4E, MS4A5, MS4A6A, MS4A6E, MS4A7, MS4A8, MTCH2, MTMR4, MYBPC3, MYO1E, MYO7B, NCK2, NCR2, NDUFB1, NDUFS2, NDUFS3, NDUFS7, NECTIN2, NECTIN4, NEU2, NFYA, NGEF, NIT1, NKG7, NKPD1, NLRP1, NOTCH4, NR1H3, NR1I3, NUDT5, NUGGC, NUP160, NUP88, NYAP1, OARD1, OOSP2, OPN5, OR2AE1, OR4D1, OR4D2, OR6V1, OR9A2, ORAI3, PACSIN3, PALM, PBK, PBX2, PCOLCE, PCP4L1, PCSK4, PFDN2, PFKFB2, PFN1, PGC, PHKG2, PICALM, PILRA, PILRB, PIP, PLAC9, PLCG2, PLD2, PLK5, PLPPR3, PLXNA2, POLR1G, POLR2E, POLRMT, POP7, PPM1E, PPM1N, PPOX, PPP1R13L, PPP1R35, PPP1R37, PPT2, PROC, PROSER2, PRR14, PRRT1, PRSS36, PRSS53, PRSS57, PRSS8, PRTN3, PRXL2A, PSMB6, PSMB8, PSMB9, PSMC3, PSMC5, PSMC6, PTBP1, PTCHD4, PTK2B, PTPMT1, PVR, PVRIG, PWWP3A, PYCARD, PYDC1, R3HDM4, RAB1A, RAB3GAP1, RAB8B, RABEP1, RAD51C, RAPSN, REEP6, RELB, RIN3, RNF111, RNF126, RNF167, RNF40, RNF43, RNF5, RPAIN, RPS15, RPS27L, RTF2, RTN2, RUSF1, SAG, SAP25, SBNO2, SC5D, SCARA3, SCARA5, SCIMP, SCN4A, SDHC, SDR42E1, SEC61A2, SEPTIN4, SETD1A, SH2D4B, SIGLEC10, SIGLEC12, SIGLEC14, SIGLEC5, SIGLEC6, SIGLEC7, SIGLEC8, SIGLEC9, SIGLECL1, SLAMF7, SLC12A9, SLC16A9, SLC1A4, SLC24A4, SLC25A11, SLC27A2, SLC39A13, SLC52A1, SLC5A2, SLTM, SMARCD2, SMIM47, SNORC, SOFU1, SORL1, SPACA6, SPACDR, SPAG7, SPDYE3, SPI1, SPMIP7, SPPL2A, SPRED2, SRCAP, SRSF1, STAG3, STK11, STMN4, STRADA, STX1B, STX4, STYX, SUPT4H1, SYTL2, TACO1, TAF6, TANC2, TAP1, TAP2, TAS2R39, TAS2R40, TAS2R41, TAS2R60, TBCEL, TCAF1, TCAF2, TCN1, TECTA, TEX14, TEX51, TFAP2C, TFEB, TFR2, TGFB1I1, TGFBRAP1, TIPE3, TLN2, TM4SF5, TMEM139, TMEM163, TMEM254, TMEM259, TMEM265, TNFRSF21, TNXB, TOMM40, TOMM40L, TPM1, TRAPPC14, TRAPPC6A, TREM1, TREM2, TREML1, TREML2, TREML4, TRIM35, TRIM4, TRIM72, TRIP11, TRIP6, TRPM7, TRPV5, TSBP1, TSC22D4, TSLIG2, TSPAN14, TSPO2, TSPOAP1, TSTD1, TXNDC16, UFC1, UNC5CL, UPF2, USF1, USP21, USP3, USP40, USP50, USP6, USP6NL, USP8, UXS1, VEZF1, VKORC1, VMO1, VSIG10L, VWC2, WDR18, ZAN, ZCWPW1, ZFP3, ZKSCAN1, ZMYND15, ZNF112, ZNF175, ZNF180, ZNF227, ZNF229, ZNF232, ZNF233, ZNF235, ZNF285, ZNF296, ZNF3, ZNF594, ZNF629, ZNF646, ZNF668, ZNF689, ZNF843, ZPBP, ZSCAN21, ZYX

Column: EMS118040-supplement-Supplementary_Tables_1_14.xlsx-13-gene_evidence_rankings-symbol
Caption: significance (P < 5 x 10-7) near IKZF1, TSPOAP1, and TMEM163 (Fig. 1 and **Supplementary Table 1**)
Genes (611): ABCA7, ACE, ACMSD, ACP2, ACP4, ACTL6B, ACTR2, ADAM10, ADAMTS1, ADAMTS4, ADAMTS5, ADAMTSL5, ADGRF4, ADRA1A, AGBL2, AGER, AGFG2, AGPAT1, AHSP, ALDH1A2, ANK3, ANXA11, AP4E1, AP4M1, APC2, APH1B, APOA2, APOBEC2, APOC1, APOC2, APOC4, APOE, APP, AQP9, ARFGAP2, ARHGAP30, ARHGAP45, ARID3A, ARMC5, ATF6B, ATG16L1, ATP5F1D, ATP5PF, ATXN3, AURKA, AZGP1, AZU1, B4GALT3, BCAM, BCKDK, BCL3, BCL7C, BCO1, BIN1, BLOC1S3, BRD2, BSG, BTNL2, C17orf107, C19orf25, C19orf84, C1QBP, C1QTNF4, C4BPA, C4BPB, CA12, CAMTA2, CASP2, CASS4, CBARP, CBLC, CBLN4, CCDC25, CCDC47, CCDC6, CCDC81, CCDC83, CCDC89, CCNB2, CCNT2, CD244, CD2AP, CD33, CD34, CD46, CD48, CD55, CD79B, CEACAM16, CEACAM18, CEACAM19, CEACAM20, CELF1, CELF2, CEP68, CFAP119, CFAP126, CFD, CHGA, CHRNA2, CHRNE, CIRBP, CKM, CLASRP, CLCN1, CLDND2, CLEC11A, CLNK, CLPTM1, CLU, CMIP, CNN2, CNPY4, COPS6, COX6A2, CPSF2, CR1, CR1L, CR2, CREBZF, CSH1, CSH2, CSHL1, CSTF1, CSTPP1, CTAGE15, CTAGE6, CTF1, CTU1, CUEDC1, CXCL16, CYB561, CYP27C1, CYYR1, DAZAP1, DCAF7, DDB2, DDC, DDHD1, DDX42, DEDD, DERL2, DGKD, DHTKD1, DHX33, DYDC1, DYDC2, DYNLL2, ECHDC3, ECRG4, EED, EFHD1, EFNA2, EGFL8, ELANE, ELP3, ENO3, EPHA1, EPHB4, EPHX2, EPO, EPX, ERCC1, ERCC2, ERCC3, ERO1A, ESCO2, ETFB, EXOC3L2, F11R, FAM131B, FAM174C, FAM180B, FAM209A, FAM209B, FBRS, FBXL19, FBXL22, FBXO24, FCER1G, FCGR2A, FCGR2B, FCGR2C, FCGR3A, FCGR3B, FERMT2, FGF22, FHL2, FIGNL1, FKBPL, FNBP4, FOSB, FOXP4, FSTL3, FTSJ3, FUS, GABPA, GABPB1, GAL3ST4, GAMT, GAN, GCNT7, GEMIN7, GH1, GH2, GIGYF1, GIGYF2, GJC3, GLTPD2, GNB2, GNPNAT1, GOLGA5, GP1BA, GPC2, GPR137C, GPR32, GPSM3, GPX4, GRB10, GRIN3B, GSTK1, GYPC, HAS1, HCN2, HDC, HERC1, HIKESHI, HLA-DMA, HLA-DMB, HLA-DOA, HLA-DOB, HLA-DPA1, HLA-DPB1, HLA-DQA1, HLA-DQA2, HLA-DQB1, HLA-DQB2, HLA-DRA, HLA-DRB1, HLA-DRB5, HS3ST1, HSD17B2, HSD3B7, HSF5, HSPA6, IGLON5, IGSF23, IKZF1, INCA1, INPP5D, ITGAD, ITGAM, ITGAX, ITLN1, ITLN2, ITPK1, IWS1, JAM2, KAT8, KBTBD4, KCNH6, KCNJ13, KEL, KIF1C, KISS1R, KLC3, KLHDC9, KLK1, KLK10, KLK11, KLK12, KLK13, KLK14, KLK15, KLK2, KLK3, KLK4, KLK5, KLK6, KLK7, KLK8, KLK9, LACTB, LAMTOR4, LDHAL6B, LGMN, LIM2, LIMD2, LIPC, LPO, LRCH4, LRFN2, LRP4, LY9, MADD, MAP3K19, MAP3K2, MAP3K3, MARK4, MAT1A, MBLAC1, MC3R, MCM7, MDFI, ME3, MED11, MED16, MEPCE, MEX3D, MGAT5, MIDN, MIMS2, MINDY2, MINK1, MIS12, MISP, MKS1, MOSPD3, MPHOSPH6, MPO, MPZ, MRLN, MRPS23, MS4A1, MS4A10, MS4A12, MS4A13, MS4A14, MS4A15, MS4A18, MS4A2, MS4A3, MS4A4A, MS4A4E, MS4A5, MS4A6A, MS4A6E, MS4A7, MS4A8, MTCH2, MTMR4, MYBPC3, MYO1E, MYO7B, NCK2, NCR2, NDUFB1, NDUFS2, NDUFS3, NDUFS7, NECTIN2, NECTIN4, NEU2, NFYA, NGEF, NIT1, NKG7, NKPD1, NLRP1, NOTCH4, NR1H3, NR1I3, NUDT5, NUGGC, NUP160, NUP88, NYAP1, OARD1, OOSP2, OPN5, OR2AE1, OR4D1, OR4D2, OR6V1, OR9A2, ORAI3, PACSIN3, PALM, PBK, PBX2, PCOLCE, PCP4L1, PCSK4, PFDN2, PFKFB2, PFN1, PGC, PHKG2, PICALM, PILRA, PILRB, PIP, PLAC9, PLCG2, PLD2, PLK5, PLPPR3, PLXNA2, POLR1G, POLR2E, POLRMT, POP7, PPM1E, PPM1N, PPOX, PPP1R13L, PPP1R35, PPP1R37, PPT2, PROC, PROSER2, PRR14, PRRT1, PRSS36, PRSS53, PRSS57, PRSS8, PRTN3, PRXL2A, PSMB6, PSMB8, PSMB9, PSMC3, PSMC5, PSMC6, PTBP1, PTCHD4, PTK2B, PTPMT1, PVR, PVRIG, PYCARD, PYDC1, R3HDM4, RAB1A, RAB3GAP1, RAB8B, RABEP1, RAD51C, RAPSN, REEP6, RELB, RIN3, RNF111, RNF126, RNF167, RNF40, RNF43, RNF5, RPAIN, RPS15, RPS27L, RTF2, RTN2, RUSF1, SAG, SAP25, SBNO2, SC5D, SCARA3, SCARA5, SCIMP, SCN4A, SDHC, SDR42E1, SEC61A2, SEPTIN4, SETD1A, SH2D4B, SIGLEC10, SIGLEC12, SIGLEC14, SIGLEC5, SIGLEC6, SIGLEC7, SIGLEC8, SIGLEC9, SIGLECL1, SLAMF7, SLC12A9, SLC16A9, SLC1A4, SLC24A4, SLC25A11, SLC27A2, SLC39A13, SLC52A1, SLC5A2, SLTM, SMARCD2, SNORC, SOFU1, SORL1, SPACA6, SPACDR, SPAG7, SPDYE3, SPI1, SPMIP7, SPPL2A, SPRED2, SRCAP, SRSF1, STAG3, STK11, STMN4, STRADA, STX1B, STX4, STYX, SUPT4H1, SYTL2, TACO1, TAF6, TANC2, TAP1, TAP2, TAS2R39, TAS2R40, TAS2R41, TAS2R60, TBCEL, TCAF1, TCAF2, TCN1, TECTA, TEX14, TEX51, TFAP2C, TFEB, TFR2, TGFB1I1, TGFBRAP1, TIPE3, TLN2, TM4SF5, TMEM139, TMEM163, TMEM254, TMEM259, TMEM265, TNFRSF21, TNXB, TOMM40, TOMM40L, TPM1, TRAPPC14, TRAPPC6A, TREM1, TREM2, TREML1, TREML2, TREML4, TRIM35, TRIM4, TRIM72, TRIP11, TRIP6, TRPM7, TRPV5, TSBP1, TSC22D4, TSLIG2, TSPAN14, TSPO2, TSPOAP1, TSTD1, TXNDC16, UFC1, UNC5CL, UPF2, USF1, USP21, USP3, USP40, USP50, USP6, USP6NL, USP8, UXS1, VEZF1, VKORC1, VMO1, VSIG10L, VWC2, WDR18, ZAN, ZCWPW1, ZFP3, ZKSCAN1, ZMYND15, ZNF112, ZNF175, ZNF180, ZNF227, ZNF229, ZNF232, ZNF233, ZNF235, ZNF285, ZNF296, ZNF3, ZNF594, ZNF629, ZNF646, ZNF668, ZNF689, ZNF843, ZPBP, ZSCAN21, ZYX

Column: EMS118040-supplement-Supplementary_Note.pdf-2-Unnamed_0
Caption: spurious fine-mapping signals51. For this reason, we conducted a sensitivity analysis (described in the **Supplementary Note**)
Genes (10): ADAMTS4, BIN1, CD2AP, CLNK, CR1, INPP5D, NCK2, SPRED2, TMEM163, TREM2

Column: EMS118040-supplement-Supplementary_Note.pdf-3-IKZF1
Caption: spurious fine-mapping signals51. For this reason, we conducted a sensitivity analysis (described in the **Supplementary Note**)
Genes (22): ABCA7, ACE, ADAM10, APH1B, CASS4, CCDC6, CD33, ECHDC3, EPHA1, FERMT2, MS4A4A, PICALM, PILRA, PLCG2, SCIMP, SLC24A4, SORL1, SPI1, SPPL2A, TSPAN14, TSPOAP1, VKORC1
